Paper: PMC4564565
Source: Rummagene, which extracts columns of genes from supplementary tables. Genes are given as human symbols even where the study used another organism, and not in the table's order.

Column: tp2015110a.nxml--Gene
Caption: 95% CI: 0.0009 to 0.1310 was upregulated compared with healthy control subjects (all P<0.05; **Table 2**)  Gene expression levels in bipolar disorder patients compared with healthy control subjects and between affective states in bipolar disorder patientsNDUFV2ESR1ESR2KLF12SP4SP1PGAM1ANK3RASGRP1AKT1NUDT1POLGADARB1OGG1PDE4BGSK3BAPOEGPER1MAPK6
Genes (19): MAPK6, PGAM1, GPER1, OGG1, APOE, AKT1, ANK3, POLG, SP1, ESR2, GSK3B, RASGRP1, NDUFV2, ADARB1, ESR1, KLF12, SP4, PDE4B, NUDT1
